Gene lists read by software from the paper's tables and supplementary files (Rummagene). Names were converted to human gene symbols, whatever the organism studied; row order is not kept.

Genes (12): CTNNB1, MDM2, SMAD4, KRAS, TP53, FBXW7, NRAS, CDKN2A, ERBB2, FGFR2, BRAF, PIK3CA
Column: ijms-25-09461.nxml-Table_2-Gene

Paper: PMC11395203
